Gene lists read by software from the paper's tables and supplementary files (Rummagene). Names were converted to human gene symbols, whatever the organism studied; row order is not kept.

Genes (8): B2M, CREB1, CD44, TIPRL, GAPDH, HMG20A, NR4A2, PROM1
Column: ADVS-11-2406309-s001.docx-3-Gene

Paper: PMC11423089
